Source: Rummagene, which extracts columns of genes from supplementary tables. Genes are given as human symbols even where the study used another organism, and not in the table's order.

Genes (5): VTN, TNIP1, SRI, SYNM, SLC40A1
Column: mmc1.pdf-0-Network_1; mmc1.pdf-1-Network; mmc1.pdf-2-Network

Paper: PMC11994909
